Paper: PMC7500358
Source: Rummagene, which extracts columns of genes from supplementary tables. Genes are given as human symbols even where the study used another organism, and not in the table's order.

Column: peerj-08-9880-s004.docx-0-Gene_Name
Caption: mRNA transcripts that were significantly up-regulated (34; hypo-up) or down-regulated (16; hypo-down) (Fig. 5D, **Table S4**)  The distribution of transcripts with a significant change in both m6A level and expression in preeclampsia  Click here for additional data file
Genes (85): ZNF511, TSPAN14, SH3YL1, TLK1, MEMO1, MIOS, SSH1, LRCH3, MKLN1, PRKG1, RSU1, BKGD, IGSF10, ZNF605, PRX, SLIT2, UBE4A, DSTYK, COBL, ENDOG, UBFD1, PAQR8, UGDH, ARAP1, LIMS1, PSD4, GMPPB, MSH6, RRP1B, INTS11, CBFA2T2, CDK19, TDRD3, CFLAR, AP1M1, WDR44, APC, ANKRD49, RRM2, CILP, LDLR, CPLANE1, ZFX, PLAAT3, ELK4, NEK1, SMG1, MBNL1, CLSPN, HS3ST6, ARSK, MOGS, DST, PLAC8, IFT54, POLE, ZSWIM8, TCF7L2, GALNT3, SPATS2, SBNO1, FAM174B, KLHL8, COL18A1, JMJD1C, TNFRSF10B, TTBK2, PLEKHA6, STAU1, REPIN1, CNEP1R1, SMAD9, PLEC, HRH1, NPFFR2, ZNF146, RGPD1, ENTPD1, COPRS, YME1L1, ZNF845, SNRNP25, CUL9, REV3L, RPL7
